Gene lists read by software from the paper's tables and supplementary files (Rummagene). Names were converted to human gene symbols, whatever the organism studied; row order is not kept.

Genes (7): CD209, CCL3, CD163, VEGFA, IL10, CCL2, CXCL10
Column: ijms-25-02355.nxml-Table_2-Gene; ijms-25-02355.nxml-Table_3-Gene

Genes (9): CCL7, CCL14, CXCL1, CCL21, CX3CL1, CXCL5, CCL19, CXCL11, CXCL12
Column: ijms-25-02355.nxml-Table_4-Chemokine

Genes (9): CCL7, CCL26, CXCL1, CXCL16, CCL2, CXCL8, CCL17, CXCL12, CXCL10
Column: ijms-25-02355.nxml-Table_5-Chemokine

Paper: PMC10889513
